Paper: PMC8837607
Source: Rummagene, which extracts columns of genes from supplementary tables. Genes are given as human symbols even where the study used another organism, and not in the table's order.

Column: 41467_2022_28329_MOESM4_ESM.xlsx-Supplementary_Fig_6-Unnamed_3
Genes (10): IL2, CXCL10, IL1RN, IL13, IL6, CCL5, CCL2, IL4, VEGFA, IL10

Column: 41467_2022_28329_MOESM4_ESM.xlsx-Supplementary_Fig_7-Unnamed_3
Genes (15): LIF, IL17A, IL9, IL6, CXCL10, VEGFA, IL4, IL2, IL10, IL5, IL3, IL15, CCL5, CXCL9, CALCA

Column: 41467_2022_28329_MOESM4_ESM.xlsx-Supplementary_Fig_8-Unnamed_3; 41467_2022_28329_MOESM4_ESM.xlsx-Supplementary_Fig_11-Unnamed_3
Genes (13): IL5, IL10, CXCL10, IL6, IL18, IL2, IL17A, CCL5, CALCA, IL4, VEGFA, CCL2, IL13

Column: 41467_2022_28329_MOESM4_ESM.xlsx-Supplementary_Fig_9-Unnamed_3
Genes (14): LIF, CXCL10, IL9, IL17A, CALCA, IL10, VEGFA, IL2, IL3, IL4, CCL5, IL6, CXCL9, IL5

Column: 41467_2022_28329_MOESM4_ESM.xlsx-Supplementary_Fig_10-Unnamed_3
Genes (9): IL3, IL9, CALCA, IL10, IL2, IL6, CCL5, CXCL10, IL4

Column: 41467_2022_28329_MOESM4_ESM.xlsx-Supplementary_Fig_12-Unnamed_3
Genes (9): IL2, IL4, CXCL10, CALCA, VEGFA, CCL5, IL10, IL6, CCL2
